Paper: PMC6032776
Gene lists read by software from the paper's tables and supplementary files (Rummagene). Names were converted to human gene symbols, whatever the organism studied; row order is not kept.

Column: 12967_2018_1564_MOESM1_ESM.docx-0-ONCOMINE_FOCUS_ASSAY
Caption: Two different targeted panels were used to generate sequencing libraries from **1**  Additional file 1: Table S1. Combined gene list of the Oncomine Focus Assay (OFA) and Cancer Hotspot v2 (CHPv2) panel (ThermoFisher Scientific)
Genes (11): ERBB3 ROS1 MTOR DDR2 JAK1 ESR1 RAF1 CDK4 AR MAP2K2 MAP2K1

Column: 12967_2018_1564_MOESM1_ESM.docx-0-ONCOMINE_FOCUS_ASSAY_1
Genes (13): FGFR2 ERBB2 CDK4 CCND1 KIT FGFR3 EGFR FGFR1 BRAF CDK6 ALK AR FGFR4

Column: 12967_2018_1564_MOESM1_ESM.docx-0-ONCOMINE_FOCUS_ASSAY_2
Genes (6): MET MYC MYCN PIK3CA PDGFRA KRAS

Column: 12967_2018_1564_MOESM1_ESM.docx-0-ONCOMINE_FOCUS_ASSAY_3
Genes (13): ERG FGFR2 ALK ABL1 ERBB2 EGFR AXL FGFR1 ETV1 ETV5 AKT3 ETV4 BRAF

Column: 12967_2018_1564_MOESM1_ESM.docx-0-ONCOMINE_FOCUS_ASSAY_4
Genes (10): NTRK2 PDGFRA ROS1 PPARG NTRK1 NTRK3 MET RAF1 RET FGFR3

Column: 12967_2018_1564_MOESM1_ESM.docx-0-
Genes (12): ERBB2 FGFR2 BRAF GNAQ CTNNB1 HRAS FGFR3 ERBB4 GNA11 AKT1 ALK EGFR

Column: 12967_2018_1564_MOESM1_ESM.docx-0-1
Genes (11): IDH2 JAK3 KRAS MET PIK3CA JAK2 RET PDGFRA SMO IDH1 KIT

Column: 12967_2018_1564_MOESM1_ESM.docx-0-CANCER_HOTSPOT_V2_PANEL
Genes (13): ATM GNAS KDR CDH1 APC ABL1 FLT3 FBXW7 CDKN2A FGFR1 HNF1A EZH2 CSF1R

Column: 12967_2018_1564_MOESM1_ESM.docx-0-CANCER_HOTSPOT_V2_PANEL_1
Genes (13): SMAD4 SRC MPL SMARCB1 PTEN PTPN11 STK11 NPM1 NOTCH1 VHL RB1 TP53 MLH1
